Paper: PMC11551167
Source: Rummagene, which extracts columns of genes from supplementary tables. Genes are given as human symbols even where the study used another organism, and not in the table's order.

Column: 41598_2024_78680_MOESM1_ESM.xlsx-Table_S3-Table_S3_Statistic_tests
Genes (6): CXCL1, CXCL8, IL1B, IL6, PTGS2, SPP1
